Paper: PMC9292680
Source: Rummagene, which extracts columns of genes from supplementary tables. Genes are given as human symbols even where the study used another organism, and not in the table's order.

Column: AOS-100-403-s005.docx-0-Protein
Caption: (P)VRL patients as compared to all other uveitis cases (Fig. 1A; Table 2; Table **S3**)  Table S3. All significant differently expressed proteins, based on cohort 1, detected by PEA, comparing (P)VRL with all other etiologies, sarcoid uveitis with TB‐associated uveitis and granulomatous (sarcoid uveitis and TB‐associated uveitis) with all other etiologies  Click here for additional data file
Genes (18): CCL2, CCL8, GZMH, EZR, IL10, CRTAM, CD40, VEGFC, CD5, ADA, GZMA, CD70, NCR1, CXCL13, GZMB, CCL17, CD8A, PDCD1

Column: AOS-100-403-s004.docx-0-Immuno-oncology_panel_protein
Caption: extension immunoassay (PEA; Olink Proteomics, Uppsala Sweden) with the immune‐oncology and neurology panels (Table **S2**)  Table S2. Overview off all antibody pair targets within the Olink immuno‐oncology and neurology panel  Click here for additional data file
Genes (72): CXCL11, CXCL13, IFNG, CXCL1, GZMH, CCL13, CRTAM, IL2, TNFSF10, GZMB, PDCD1, IL7, HMOX1, MMP12, EGF, ADA, IL6, CCL20, IL10, CXCL10, MMP7, CD244, CD274, CD40LG, CD70, CCL3, TNF, ICOSLG, CCL19, IL13, IL12RB1, CD4, CD5, CCL23, FGF2, IL5, CA9, ADGRG1, TNFRSF12A, CCL8, HGF, LAMP3, TNFRSF21, TNFRSF4, TEK, CD27, CD28, NCR1, PDCD1LG2, TNFSF14, CCL4, CX3CL1, IL18, IL4, IFNB1, TNFRSF9, CD8A, KLRD1, CCL7, PTN, CSF1, NOS3, CCL2, CXCL9, CCL17, TNFSF12, CD40, DCN, CXCL5, GZMA, ANGPT1, CD83

Column: AOS-100-403-s004.docx-0-Neurology_panel_protein
Genes (75): JAM2, ROBO2, EFNA4, CLEC1B, TNR, CPM, BCAN, TNFRSF21, UNC5C, CDH6, CRTAM, LAYN, SMPD1, TUBGCP5, LXN, VWC2, CD300LF, CTSC, PVR, EDA2R, SCARA5, SPOCK1, LAIR2, CD200R1, CLEC10A, SMOC2, SCARF2, NBL1, GZMA, CD300C, NRP2, FLRT2, MANF, RGMA, CSF2RA, RSPO1, CTSS, ACVRL1, LAT, RGMB, MATN3, EZR, ASAH2, PLXNB1, SIGLEC1, HAGH, NAAA, TMPRSS5, CD38, CD200, CPA2, MSR1, NCAN, NMNAT1, KYNU, GFRA3, EPHB6, CNTN5, DDR1, CDH3, NTRK3, GDNF, PDGFRA, NGF, WFIKKN1, PRTG, TNFRSF12A, FRZB, CADM3, DRAXIN, NTRK2, BDNF, SCARB2, MDGA1, PLXNB3

Column: AOS-100-403.nxml--Protein
Caption: (1). (P)VRL versus all other uveitis aetiologies, (2). sarcoid uveitis versus TB‐associated uveitis and (**3**)  Optimal sensitivity and specificity as determined by Youden’s index calculation, based on cohort 1, comparing (P)VRL with all other aetiologies, sarcoid uveitis with TB‐associated uveitis and granulomatous with all other aetiologies(P)VRL versus other aetiologiesEZRISOLDCCL8IL‐10/IL‐6 ratioCCL2FasLCXCL13CASP.8IL‐10CD40GZMHCD70GZMBSarcoidosis versus TB‐associatedCCL17Granulomatous (sarcoidosis and TB‐associated) versus other aetiologiesCD8ACRTAMPDGFR‐αCD5VEGFCPDCD1ADAGZMANCR1
Genes (17): CD40, CCL17, PDCD1, CXCL13, ADA, EZR, GZMH, GZMB, NCR1, VEGFC, CD8A, CCL2, CCL8, CD5, GZMA, CD70, CRTAM
